Source: Rummagene, which extracts columns of genes from supplementary tables. Genes are given as human symbols even where the study used another organism, and not in the table's order.

Genes (15): MAOB GSK3B PKM CYP1A2 CYP1A1 GSTA1 DDC DRD2 CYP1B1 IGF1R BCL2 GSTM2 PRKACA GSTA3 MAOA
Column: 41598_2025_Article_698.nxml-Table_1-Nodes

Paper: PMC12098997
